Paper: PMC7238619
Gene lists read by software from the paper's tables and supplementary files (Rummagene). Names were converted to human gene symbols, whatever the organism studied; row order is not kept.

Column: 13287_2020_1692_MOESM1_ESM.docx-0-Gene
Caption: genomic DNA contamination. Equine gene-specific primers were designed using NCBI Primer-Blast (https://www.ncbi.nlm.nih.gov/tools/primer-blast/) (Additional file **1**)  Additional file 1: Table S1. Primer Sequences used for qPCR. Table S2. Primary and secondary antibodies used for immunocytochemistry. Table S3. Gene Analytics pathway analysis of differentially expressed genes in 3D cultured equine tenocytes. The Gene Analytics pathway analysis tool was used to determine the top 10 pathways which are upregulated for each pairwise comparison of DE genes in adult, fetal and ESC-tenocytes based on entity score. Table S4. GO analysis of DE genes between adult and fetal tenocytes cultured in 2D versus 3D. Summary of the significantly enriched gene ontology (GO) biological process terms. The panther GO-slim statistical overrepresentation test tool was used to determine over representation of defined GO classification for the 183 genes that were commonly DE between adult and fetal cells in 2D versus 3D culture. Table S5. Gene Analytics pathway analysis of DE genes in 2D versus 3D cultured tenocytes. (A) The GeneAnalytics pathway analysis tool used to determine the top pathways which are upregulated in monolayer cultures of fetal and adult tenocytes compared to 3D fetal and adult cultures respectively. (B) The GeneAnalytics pathway analysis tool used to determine the top pathways which are upregulated in 3D cultures of fetal and adult tenocytes compared to monolayer fetal and adult cultures respectively
Genes (13): IL1RN, SCX, SMAD3, IL1R2, TNMD, COL14A1, THBS4, MMP13, IL1R1, MKX, SOX11, CDK1, COL1A2
